Source: Rummagene, which extracts columns of genes from supplementary tables. Genes are given as human symbols even where the study used another organism, and not in the table's order.

Genes (13): EPHA5, EPHB3, EPHB2, ANKS1A, EPHA6, FLI1, EPHB1, ARAP3, EPHA7, EPHA8, EPHA2, EPHB4, EPHA1
Column: v319.xml-Table_1-Heterodimer_Forming_SAMs

Genes (6): SHANK2, LCP2, SAMD11, SHANK1, SAMD7, SHANK3
Column: v319.xml-Table_2-Oligomer_Forming_SAMs

Genes (6): ETS1, SAMHD1, TP73, GAREM1, ETS2, SAMD14
Column: v319.xml-Table_3-Other_SAM_interactions

Genes (6): SAMD9L, PHC1, FLI1, EPHB2, ETV6, SAMD14
Column: v319.xml-Table_4-Protein

Paper: PMC10527593
